Paper: PMC12462759
Source: Rummagene, which extracts columns of genes from supplementary tables. Genes are given as human symbols even where the study used another organism, and not in the table's order.

Column: ANIE-64-e202511478-s001.pdf-1-Atom
Genes (8): C12orf57, C2, C3, C4A, C5, C6, C7, C9

Column: ANIE-64-e202511478-s001.pdf-1-Atom_3
Genes (5): C12orf57, C3, C4A, C6, C7

Column: ANIE-64-e202511478-s001.pdf-7-Atom
Genes (10): C12orf57, C2, C3, C4A, C5, C6, C7, C9, PLAC8, SUPT20H

Column: ANIE-64-e202511478-s001.pdf-7-Atom_2; ANIE-64-e202511478-s001.pdf-7-Atom_3
Genes (6): C12orf57, C5, C6, C7, PLAC8, SUPT20H
